Paper: PMC7090697
Source: Rummagene, which extracts columns of genes from supplementary tables. Genes are given as human symbols even where the study used another organism, and not in the table's order.

Column: 12250_2019_Article_157.nxml--Protein_name
Caption: These were considered to be incorporated into mature virions based on the following criteria: (**1**)  High-confidence proteins identified in purified RABV virions by LC–MS/MSGNPMLCD9DLC8HSC70CyPARAC1Cofilin-1CD81ARF3UbcSyntenin-1PACSIN 2Slc3a2CD151CD63DestrinCDC42CHMP4BHSP40GAPDHEIF5aRhoAHSJ-2VAMP3ALIX14–3-3 ζ/θDDX3XTubulin β-5HSP90βSNXTSG101ENO1CHMP2ASLC7Rab5CSLC1IFITMVPS28RAB7AGAP43EzrinPCBP1Galectin-1ARF6nWASPUbe2β-actinVPS37BVPS4BRACK1
Genes (28): MCHR1 ENO1 VPS4B ANXA7 PDCD6IP VPS37B GAP43 PCBP1 ARF3 VPS28 CHMP4B HSPA8 ARF6 RAB7A GAPDH RACK1 CDC42 CD81 CHMP2A TSG101 DDX3X OCA2 CD9 DYNLL1 CD63 RAC1 CD151 VAMP3
